Paper: PMC4915781
Source: Rummagene, which extracts columns of genes from supplementary tables. Genes are given as human symbols even where the study used another organism, and not in the table's order.

Column: v1.xml-Table_2-Function
Genes (16): ADAM17, DOCK8, FERMT1, G6PC3, GUCY2C, IKBKG, ITGB2, LRBA, MEFV, PLCG2, PTEN, SH2D1A, SLC37A4, STXBP2, WAS, XIAP
